Paper: PMC11884962
Source: Rummagene, which extracts columns of genes from supplementary tables. Genes are given as human symbols even where the study used another organism, and not in the table's order.

Column: OBR-26-e13874-s001.pdf-11-S10
Genes (9): RPS13 RPS15 RPS16 RPS17 RPS18 RPS19 RPS20 RPS21 RPS23

Column: OBR-26-e13874-s001.pdf-13-Unnamed_0
Genes (6): RPS13 RPS15 RPS16 RPS17 RPS18 RPS19
